Paper: PMC13505181
Gene lists read by software from the paper's tables and supplementary files (Rummagene). Names were converted to human gene symbols, whatever the organism studied; row order is not kept.

Column: 13073_2026_1698_MOESM1_ESM.xlsx-S5-Unnamed_9
Genes (48): BARHL2, ELOVL2, AMZ1, ZNF518B, AKAP13, RHBDF2, FUT4, FOXB1, CAMTA1, STXBP2, ERMAP, NGFR, HOXD1, EN1, KLF14, SOX1, ZNF177, P2RX1, HOXD8, LMO7, ISM1, SLFN13, ARPC1B, HOXD11, NHSL1, CENPV, ELOVL4, ATP1A1, ANKRD11, XKR6, VIM, ZNF577, MLNR, HOXA3, ZIC5, RNF39, MKX, GP9, VENTX, PRR5L, AP2M1, CMYA5, HYAL2, HOXA2, GDF2, AARS2, SPAG6, NEFM

Column: 13073_2026_1698_MOESM1_ESM.xlsx-S13-Unnamed_14
Genes (11): ERMAP, CAMTA1, HOXA2, HOXA3, HYAL2, P2RX1, NHSL1, RHBDF2, CMYA5, VENTX, AP2M1

Column: 13073_2026_1698_MOESM1_ESM.xlsx-S16-Unnamed_4
Genes (235): DNAJC6, TOLLIP, PYY, MALL, ADGRL4, CLCN1, PLEKHG4B, BARX1, MAMDC2, ECEL1, RYBP, DARS1, ICAM3, CCDC88C, ZYG11A, MINAR1, MAP3K12, HOXD1, MEIOC, GGN, LMO7, TNFAIP8, MFHAS1, ZMIZ1, SLCO4C1, EBF2, DPH1, S100A9, GASK1A, TEKTL1, SST, HOXD11, HOXC4, SIX6, CA8, VWA3B, SDK1, SLC12A5, FEM1C, SARM1, HAPSTR1, CNTNAP1, TRIL, CARTPT, SLC8A2, PKDREJ, PASK, NINL, FZD9, NLRP6, PLEKHA7, NAV1, ARHGEF28, NHSL1, KLF14, IRF6, AVP, SLFN13, NRIP3, ENDOD1, DPYSL4, ANKS1A, ZNF598, ADGRD2, SLIT2, WNT4, RANBP17, NRTN, KIF21B, LMX1A, FREM2, ANTKMT, KCNK13, HOXC11, NAGS, CBY3, FJX1, TBX2, KDM3B, PKD1L1, KIF12, JARID2, CPNE4, CHD5, CDC42EP3, KCNN4, SOX12, HS3ST3B1, OTP, MFAP3L, PACSIN1, RHPN2, LPIN1, RIPK4, NHLRC1, MIDEAS, EVPL, CR1L, MGMT, TTLL7, CHRNB4, QTGAL, SLC25A10, EVX1, PLD4, ISM1, AMN, EVX2, GOLGA3, VENTX, MAFA, TNFRSF8, SYNJ2, ARID3A, RNF144A, CFAP20, INKA2, SHISA6, FOXE1, FBN2, ARPC1B, CHRNE, DPM2, SUMO3, PRKCZ, CABCOCO1, FOXI2, TRRAP, AARS2, HELT, FOXE3, PRPH, IDUA, PPP1R2, PTGFRN, UCN, HHIP, ADI1, CD81, HLA-DPB1, NTF3, PHACTR1, ANKRD11, NT5DC3, MLNR, ALOX5, ADRB1, ELAPOR1, EVA1C, DMRT3, CCN5, POMGNT2, DNAJC11, PRDM2, KLB, MLLT6, NUP42, ATP4A, MYPOP, CALB1, SH3PXD2A, MDGA1, EBF3, MTCL2, ZIK1, P3H4, CLIC6, SCUBE1, TLR3, PHLDB3, CARMIL2, CA4, CDH1, TAF3, TNFRSF1B, DRD4, SPHK2, FZD7, PRDM14, NUB1, POU4F3, NGF, IL17REL, FAM78B, PPM1H, ZNF70, SPOCD1, CTDSP2, KIAA0513, PBX1, EML6, PAPLN, IQGAP2, UTF1, RNF220, TMEM200B, CARMIL3, DNALI1, STK32C, HORMAD2, GSC2, TNNC2, ACSL1, EMP2, IAH1, METTL24, GCM2, ANKRD37, ACTR1B, MTSS2, RGS9BP, TAFA1, SLC25A29, SLFN12L, CYB5B, GDF7, CCDC57, SHKBP1, ANKRD44, DGKQ, DBX1, NEURL3, GCSAML, NEURL1, SYPL2, ST3GAL4, OBSCN, TAF4, CTPS1, KANK1, MTSS1, PRDM8, GARIN5B, GYG1, ACAP3

Column: 13073_2026_1698_MOESM1_ESM.xlsx-S19-Unnamed_9
Genes (63): GCFC2, PCDH17, FREM2, NTF3, GRAMD1B, GDF7, GCSAML, BOLA1, HLA-DPB1, HOXA5, NAV1, A1BG, ANGPTL6, CYP1B1, ARPP21, TTBK1, MAGOH, DUSP29, ACAP3, HS3ST3B1, GGN, SLC5A2, NGF, CENPB, SFRP1, KLB, NHLRC1, CFAP20, AMN, ANKRD44, ANKRD37, HOXA2, RNF144A, GABRB1, UNCX, ADCY5, PACSIN1, PFN3, TAF3, SARM1, ELOVL2, IAH1, GDF2, CDH1, CMYA5, MFHAS1, HOXD11, TRIL, AIRE, SOWAHA, GASK1A, POU4F3, PRKCZ, VENTX, POMGNT2, DGKQ, NSUN7, IRS2, IRX4, PKD1L1, AZU1, CBY3, SCGN
